Source: Rummagene, which extracts columns of genes from supplementary tables. Genes are given as human symbols even where the study used another organism, and not in the table's order.

Genes (7): ADCY4 CPXM1 DNM3 GNG4 MAST1 PRDM14 ZNF177
Column: 12957_2021_Article_2124.nxml--Gene
Caption: results showed that the breast cancer specificity of each gene ranged from 50.41 to 98.**3**  Validation of 7 differentially methylated genes through mixed cohort 2, including breast cancer (GSE72254) and normal tissues (GSE74214, GSE141338, GSE100850)ADCY4CPXM1DNM3GNG4MAST1PRDM14ZNF177

Paper: PMC7839189
